Paper: PMC13637348
Gene lists read by software from the paper's tables and supplementary files (Rummagene). Names were converted to human gene symbols, whatever the organism studied; row order is not kept.

Column: 13058_2026_2337_MOESM1_ESM.docx-2-Genes
Genes (30): MMP9, DLGAP5, KIFC1, COL11A1, FBN1, DDR2, CCNB1, ITGAV, ASPN, GJB2, GAS1, FHL1, FSTL1, FGF7, COL6A3, HEG1, SFRP2, PTTG1, FAP, OLFML2B, FST, CDC20, THY1, THBS2, SFRP4, COMP, DCN, ZFPM2, ADAM12, VIM
